Source: Rummagene, which extracts columns of genes from supplementary tables. Genes are given as human symbols even where the study used another organism, and not in the table's order.

Genes (5): FUT1, LYVE1, PTPRF, RHCE, STC1
Column: rjae143.nxml-Table_1-Surgery_type

Paper: PMC10941812
